Paper: PMC9660229
Gene lists read by software from the paper's tables and supplementary files (Rummagene). Names were converted to human gene symbols, whatever the organism studied; row order is not kept.

Column: Table_2.xlsx-Supplement_Table2_xls-The_results_of_Lasso
Caption: the minimum value of lambda was equal to 0.018 ( Figure 2D ) ( **Supplementary Table S2**)  The results of Lasso regression  Click here for additional data file
Genes (25): ADAMTS20, ASCL1, BMPR1B, CAPSL, CDC20B, CEACAM5, CGA, CLDN25, CLEC3A, CNGA2, COL11A1, CST5, EIF4E1B, FOXJ1, GJB2, GNGT1, H3C2, LHX1, LIN28B, OR56A3, PDX1, S100A7, S100P, SSX1, ZP4

Column: Table_1.xlsx-Supplement_Table1-gene_name
Caption: by the differential analysis of tumor and normal tissues in the TCGA dataset ( **Supplementary Table S1**)  Different expression genes between tumor and normal with |LogFC| > 4, and p adjust less than 0.01  Click here for additional data file
Genes (145): ACTL8, ADAMTS20, AMER3, ASCL1, BMPR1B, CA9, CAMP, CAPSL, CARTPT, CASP14, CBLN2, CCL11, CDC20B, CDK5R2, CEACAM5, CEACAM6, CGA, CHGA, CHRNA9, CLDN25, CLEC3A, CNGA2, COL10A1, COL11A1, COMP, COX7B2, CPB1, CPLX2, CSAG1, CST1, CST2, CST4, CST5, CT83, DCAF4L2, EIF4E1B, EPYC, ERVV-2, FABP6, FOXJ1, FTHL17, GABRA3, GABRA5, GABRQ, GAL3ST2, GATA4, GATA5, GBX2, GJB2, GLYATL3, GNG13, GNGT1, GPR139, GRM4, H2AC13, H2AC14, H2AC17, H2BC14, H2BC17, H3C10, H3C12, H3C2, HAPLN1, HMX2, HORMAD1, HOXB13, HOXC12, IBSP, IFNL2, IFNL3, IGFL3, IL19, INSM1, KCNJ3, KIF1A, KISS1R, KLHL1, KREMEN2, LHX1, LHX2, LIN28A, LIN28B, LRTM2, MAGEA1, MAGEA12, MAGEA3, MAGEA4, MAGEA6, MAGEC2, MMP1, MMP11, MMP13, MS4A15, MSLN, MUC5AC, MYT1, NCAN, NDST4, NEK2, NKX2-2, NSG2, NTMT2, OR2B6, OR56A3, ORM1, PAGE2, PAX7, PCSK1, PDX1, PKMYT1, PLAC1, PLPP4, POTEC, PRAC2, PRAME, PSAPL1, PVALB, PYDC1, RTBDN, S100A7, S100A7A, S100P, SCT, SLC24A2, SLC30A8, SPANXB1, SPDYC, SSX1, SYT13, SYT5, TCL1B, TEX19, TLX1, TLX3, TMEM270, TNNI3, TNNT1, TRH, TRPA1, UBE2C, VGF, VSTM2A, WT1, ZFP42, ZP4

Column: fimmu-13-937125.nxml--Gene_Symbol
Caption: that 5 immune regulation genes were independent risk factors associated with patient outcomes ( **Table 1**)  Multivariate Cox regression for immune regulation genesCCL11CD48IL10MICBNT5E
Genes (5): CCL11, CD48, IL10, MICB, NT5E
